Paper: PMC11129301
Source: Rummagene, which extracts columns of genes from supplementary tables. Genes are given as human symbols even where the study used another organism, and not in the table's order.

Column: ol4c01078_si_001.pdf-3-Atom
Genes (9): C12orf57, C2, C3, C4A, C5, C6, C7, C9, PSMD1

Column: ol4c01078_si_001.pdf-5-Atom_1
Genes (6): BBS9, C12orf57, C6, C9, PLAC8, SUPT20H
